Paper: PMC13680633
Gene lists read by software from the paper's tables and supplementary files (Rummagene). Names were converted to human gene symbols, whatever the organism studied; row order is not kept.

Column: v1.xml-TABLE_1-Genes
Genes (8): NT5E, PPFIBP1, DOCK4, LDHA, GAPDH, NUPR1, ID1, NICOL1
